Paper: PMC10680190
Gene lists read by software from the paper's tables and supplementary files (Rummagene). Names were converted to human gene symbols, whatever the organism studied; row order is not kept.

Column: 12967_2023_4722_MOESM3_ESM.xlsx-Sheet1-Unnamed_1
Caption: nodes that have high degree values and low p-value are identified in Additional file **3**  Additional file 3: Degree centrality and p-values for each node of WGCN of the integrated data
Genes (902): A2M AARD ABHD12 ABRACL ACRBP ACSL4 ACTB ACTG2 ADA ADAM15 ADO AEBP1 AFAP1L1 AGBL5 AK5 AKAP12 ALDH1A2 ALDH2 ALKAL2 ALPL ANGPTL4 ANKLE2 ANKRD31 ANKRD7 ANKRD9 ANXA11 ANXA2 ANXA3 AP1S2 AP3B1 AP3D1 APH1B APOA1 APOC1 APPL1 APPL2 AQP5 ARGLU1 ARHGAP29 ARL4A ARL6IP1 ARMCX1 ARPC1B ARRDC3 ASPM ASRGL1 ASZ1 ATF7IP2 ATP1A1 ATP1B1 ATP2B1 ATP5IF1 ATP5ME ATRX AURKC B2M B3GNT2 BAIAP2 BAMBI BASP1 BCAM BCL9 BEX1 BEX2 BEX3 BEX4 BGN BICC1 BIN2 BIRC5 BMP4 BPGM BRCA2 BRDT BST2 BTG1 BTG2 BTG3 BTNL9 BUB1 BUD23 C12orf75 C16orf95 C1QBP C1orf146 C1orf198 C21orf58 C5orf47 C7 C8orf33 CABYR CADM1 CALCRL CALD1 CAPG CAPNS1 CAST CAVIN1 CAVIN3 CBX6 CCDC102B CCDC144A CCDC152 CCDC181 CCDC28B CCDC34 CCDC85B CCDC88A CCN2 CCNB2 CCND1 CCNE2 CCNI CCNO CCNY CCP110 CCT2 CCT5 CCT6B CD59 CD63 CD74 CD81 CD9 CDC20 CDC25C CDC6 CDCA3 CDCA7L CDH2 CDH5 CDK1 CDK17 CDKN3 CDT1 CEBPA CENPF CENPH CENPK CENPN CENPU CENPW CEP55 CETN3 CFAP210 CFAP300 CFAP96 CHML CHPF CITED2 CKAP2 CKB CKLF CKS1B CKS2 CLCN3 CLDN5 CLEC11A CLIC1 CLPB CLSPN CLU CMBL CMTM6 CMTM7 CMYA5 CNN3 CNRIP1 CNTRL COL1A2 COL3A1 COL6A1 COL6A2 COPE COPRS COTL1 COX8C CPE CPNE3 CPNE8 CPXM1 CREM CRIP2 CSRP1 CST3 CTHRC1 CTNNB1 CTSB CTSH CTSV CTTNBP2 CXADR CXCL12 CYB5A DAZL DBF4 DBI DCAF12 DCAF4L1 DCAF4L2 DCBLD2 DCN DCUN1D1 DDIT3 DDIT4 DDX25 DDX4 DDX43 DEK DEPDC1 DEPP1 DHFR DHRS7 DIRAS3 DLGAP5 DLK1 DMC1 DMRT1 DNAAF11 DNAI1 DNAI4 DNAJB1 DNAJB6 DNAJC12 DNAJC15 DND1 DNMT3A DOCK8 DPCD DPEP3 DPH7 DPM3 DPPA2 DPY19L2 DRC2 DSG3 DSTN DTNB DUSP1 DUSP22 DZIP3 ECH1 EEF1D EEIG1 EFNA1 EFNB2 EGFL7 EGR1 EHD4 EID1 EID3 EIF5 ELAVL2 ELF1 EMP2 EMP3 ENPP2 ENTPD1 EPB41 ERI1 ERICH2 ESAM ESCO2 ESF1 ETFRF1 ETS1 ETS2 EZH2 FAAH FABP3 FABP5 FAM114A1 FAM13A FAM162B FAM216A FAM229A FAM229B FAM76B FANK1 FBLN1 FBLN5 FBXO25 FBXW7 FCGRT FDXR FGF12 FGF13 FGFR3 FHL1 FHL2 FILIP1L FKBP1A FKBP4 FN1 FNDC10 FNDC3B FOS FOXP1 FRMD4B FSCN1 FSIP2 FSTL1 FTH1 FTL FUS FXYD5 FXYD6 G6PD GADD45B GAMT GARIN5A GARRE1 GASK1B GATA4 GATM GCA GCNT2 GIT1 GJA1 GKAP1 GLIPR2 GLO1 GLUL GMFG GNAI1 GNG11 GPC1 GPCPD1 GPM6B GPSM3 GPX1 GPX3 GPX4 GPX8 GRHPR GRN GSN GSTA1 GSTA4 GSTK1 GSTM3 GSTP1 GTF3A GTSF1 GUCY1B1 GUK1 GYG1 H1-1 H1-10 H2AC1 H2AC20 H2AJ H2AZ1 H2BC11 H4C3 HBA1 HBA2 HCFC2 HDAC7 HENMT1 HERC2 HERC5 HERPUD1 HES1 HEXIM1 HILPDA HJURP HLA-A HLA-B HLA-C HLA-E HLTF HMGA1 HMGB1 HMGB2 HMGCS1 HMGN5 HMMR HORMAD1 HOXB2 HOXB7 HOXD8 HP1BP3 HPRT1 HSP90B1 HSPA1A HSPA1B HSPA2 HSPA4 HSPA5 HSPA8 HSPB1 ID1 ID2 ID4 IER2 IER3 IER5 IFI16 IFI27 IFI27L1 IFI27L2 IFI6 IFITM2 IFITM3 IFNGR1 IFT74 IGF2BP2 IGFBP2 IGFBP4 IGFBP5 IGFBP7 IL11RA IL32 IMPA2 INCA1 INKA1 IQUB ISG15 ISOC2 ITM2A ITPA JAM2 JARID2 JPT1 JUN JUNB JUND KANK3 KDM2A KHDRBS3 KIF14 KIF15 KIF20B KIF23 KIF9 KIFC1 KIT KLF2 KLF5 KLHL35 KMT2E KNL1 KPNA2 KPNA5 KRT18 LACTB2 LBH LCA5L LDB2 LDHC LEPR LGALS1 LGALS3 LIMD2 LIMS1 LIN7B LIX1L LMO2 LMO4 LPAR6 LPGAT1 LRRC46 LRRC58 LRRFIP1 LRRN3 LRWD1 LSM4 LUZP4 LY6E LYAR LYPLA1 MAD2L1 MAEL MAGEA4 MAGEB2 MAGED1 MAGED2 MAGI1 MAP3K13 MAP3K7CL MAP7D2 MAPK13 MARCKS MBNL3 MBP MCL1 MCM10 MDH1B MEIOB MEIS1 MFAP2 MGST2 MGST3 MID1IP1 MIS18A MIS18BP1 MIXL1 MLF1 MMP11 MMP9 MND1 MNS1 MON2 MORN2 MPST MT1F MT1G MTCH1 MTURN MXD4 MXI1 MXRA7 MYADM MYBL2 MYEF2 MYL6 MYL6B MYL9 MYLIP MYO10 NAA20 NAALAD2 NAE1 NANOS3 NARF NCAM1 NCAPH NCOR2 NDN NDRG2 NDUFA3 NEDD9 NEIL2 NEK2 NENF NES NFIA NFIC NHERF2 NICOL1 NKAPL NLRP7 NME5 NMU NNAT NOC4L NOSTRIN NR2F2 NR4A1 NRIP3 NUB1 NUCKS1 NUDT10 NUDT11 NUDT14 NUF2 NUSAP1 OAZ3 OBSL1 OCIAD2 ODF2 OIP5 OLFM1 OPTN OTULINL OXT P4HA1 PABIR2 PAFAH1B3 PAG1 PAGE5 PALM3 PARP1 PASD1 PBK PBX1 PCLAF PCOLCE2 PCSK1N PDCD4 PDCD5 PDCL2 PDE6D PDGFB PDIA6 PDPN PDXK PEBP1 PEG3 PFKP PFN1 PGRMC1 PHF19 PHF7 PHGDH PHLDA1 PHLDA2 PIERCE1 PIH1D2 PIK3R1 PIK3R3 PIWIL2 PIWIL4 PLAAT3 PLAC8 PLAUR PLCB2 PLEKHO1 PLK1 PLK2 PMAIP1 PNISR POLRMT POMC POU5F1 PPM1K PPP1R14A PPP1R15A PPP1R1A PPP3CA PRAF2 PRAME PRC1 PRCP PRDM1 PRDX2 PRDX6 PRIM1 PRKAR1B PRKAR2B PRNP PROCA1 PRR11 PRSS21 PRSS23 PSIP1 PSMD2 PSME1 PSMG2 PSRC1 PTBP2 PTMS PTP4A3 PTTG1 PWWP3B PXDN RAB32 RAB3B RAB3IP RABGAP1 RABGAP1L RABGGTA RAC3 RAD51 RAD51AP1 RAD9B RAE1 RALGAPB RAMP2 RAP2B RASGEF1A RASIP1 RBBP7 RBBP8 RBM46 RBP1 RCN2 RDX REEP1 REEP6 REXO4 RGS10 RGS14 RGS2 RHBDF2 RIOK1 RNASE1 RNF138 ROPN1L RPL10 RPL13A RPL18A RPL39 RPL39L RPL7 RPS12 RPS2 RPS27L RPS4X RPSA RRBP1 RSPH9 RTL8C S100A10 S100A16 S100B SACK1D SAMD11 SAT1 SAT2 SCCPDH SCD SDC2 SELENOP SERPINA5 SERPINB1 SERPINE2 SERPINF1 SERPING1 SERPINH1 SERPINI1 SERTAD1 SESN3 SFMBT1 SFRP1 SGK1 SGO2 SH3BGRL SH3BGRL3 SHE SIL1 SLBP SLC12A2 SLC25A39 SLC25A4 SLC2A3 SLC36A4 SLC3A2 SLC43A3 SLC8B1 SLC9B1 SMARCA1 SMARCA4 SMARCC2 SMC1B SMC2 SMC3 SMC4 SMIM1 SMS SMTN SNUPN SNX10 SOD2 SOX17 SOX4 SOX6 SPA17 SPAG1 SPARC SPART SPATA22 SPATA33 SPATS2L SPC25 SPEG SPESP1 SPINK2 SPINT2 SQLE SRP19 SRP9 SSR3 SSR4 SSRP1 ST3GAL4 STAT1 STAT6 STK17B STK31 STMN1 SUGP2 SURF2 SVIL SYCE1 SYCP2 SYCP3 SYNE2 SYNGR1 TACC3 TAF9 TAGLN TAGLN2 TANC2 TBPL1 TCEAL4 TCEAL7 TCEAL8 TCEAL9 TCF3 TCF4 TCL1A TDRD1 TDRD9 TENT5B TES TEX101 TEX30 THRA TIMP1 TIMP3 TIPE1 TJP1 TJP3 TKTL1 TLE1 TM4SF1 TM4SF18 TM6SF1 TM7SF2 TMCO1 TMEM141 TMEM204 TMEM225B TMEM37 TMEM88 TMEM97 TMSB10 TMSB15A TMSB4X TMX4 TNFAIP8 TNNI3 TNNT1 TOGARAM1 TOP2A TOP2B TP53I3 TP53INP2 TPGS2 TPM1 TPM2 TPTE TPX2 TRAP1 TRIB2 TRIM36 TRIM71 TRMT10A TSACC TSC22D3 TSHZ2 TSPAN13 TSPAN15 TSPAN7 TSPYL2 TSPYL5 TSTD1 TTC8 TTK TTYH1 TUBA1A TUBA1B TUBA1C TUBA3D TUBB TUBB2B TUBB4B TXNIP UBA2 UBE2C UCP2 UQCC5 USP1 USP11 UTF1 UTY UXS1 VAMP5 VCL VEZF1 VGLL4 VIM VRK1 WDR45 WFDC2 WIPF3 WNK1 YBEY YBX1 YBX3 YEATS4 YWHAH YY2 ZBED11 ZBTB20 ZC2HC1C ZC3H7A ZCCHC3 ZCCHC9 ZCWPW1 ZFAND5 ZFHX4 ZFP36 ZFP36L1 ZFP36L2 ZNF282 ZNF331 ZRANB1 ZWINT ZYX

Column: 12967_2023_4722_MOESM6_ESM.txt--Unnamed_1
Caption: interactions between each pair of cells as ligand and receptor was depicted in Fig. **6**  Additional file 6: Degree centrality in the weighted L-R interaction network
Genes (112): ACKR5 ACTR2 ADCY8 ADCYAP1R1 ADM ADRB2 AGT AGTR1 ALK ANXA1 APOA1 APOE APP AQP6 ARPC5 B2M BSG C3 C5AR2 CALCR CALM1 CALM2 CALM3 CALR CCL2 CCL3 CCR4 CD1A CD247 CD3D CD3G CD47 CD99 CFTR CGA CKLF CRHR1 CXCL8 DCN EFNA1 EFNB2 EPHA1 FPR1 FPR2 FSHR GCGR GJB2 GLP1R GNAI2 GNAS GPR37L1 GRIN2D GRM1 GRM5 HFE HLA-A HLA-B HLA-C HLA-E HSP90AA1 HSP90B1 HSPA1A HSPA8 HTR2C INSL3 KCNN4 KCNQ5 KIR2DL3 KLRC1 KLRC2 LILRB1 LRP2 LRPAP1 MDK MET MIP MTNR1A NGF OPRD1 PILRA PLAU POMC PSAP PTH2R PTMA PTN RLN2 RPS27A RTN4 RXFP2 S1PR5 SCN10A SCN4A SCTR SELE SELL SELP SERPING1 SIRPG SLC9C2 SORCS3 TLR1 TNFRSF8 TNFSF12 TRPC3 TRPC5 TSHR UBA52 UBB UBC VCAN VIPR1

Column: 12967_2023_4722_MOESM5_ESM.xlsx-Sheet1-Unnamed_2
Caption: details of all somatic and germ cells L-R interactions were reported in Additional file **5**  Additional file 5: The details of all somatic and germ cells L-R interactions
Genes (53): ACTR2 ADM AGT ANXA1 APOA1 APOE APP ARPC5 B2M BSG C3 CALM1 CALM2 CALM3 CALR CCL2 CCL3 CD47 CD99 CGA CKLF CXCL8 DCN EFNA1 EFNB2 GNAI2 GNAS HLA-A HLA-B HLA-C HLA-E HSP90AA1 HSP90B1 HSPA1A HSPA8 INSL3 LRPAP1 MDK NGF PLAU POMC PSAP PTMA PTN RLN2 RPS27A RTN4 SERPING1 TNFSF12 UBA52 UBB UBC VCAN

Column: 12967_2023_4722_MOESM5_ESM.xlsx-Sheet1-Unnamed_4
Caption: details of all somatic and germ cells L-R interactions were reported in Additional file **5**  Additional file 5: The details of all somatic and germ cells L-R interactions
Genes (59): ACKR5 ADCY8 ADCYAP1R1 ADRB2 AGTR1 ALK AQP6 C5AR2 CALCR CCR4 CD1A CD247 CD3D CD3G CFTR CRHR1 EPHA1 FPR1 FPR2 FSHR GCGR GJB2 GLP1R GPR37L1 GRIN2D GRM1 GRM5 HFE HTR2C KCNN4 KCNQ5 KIR2DL3 KLRC1 KLRC2 LILRB1 LRP2 MET MIP MTNR1A OPRD1 PILRA PTH2R RXFP2 S1PR5 SCN10A SCN4A SCTR SELE SELL SELP SIRPG SLC9C2 SORCS3 TLR1 TNFRSF8 TRPC3 TRPC5 TSHR VIPR1
